Paper: PMC9109940
Gene lists read by software from the paper's tables and supplementary files (Rummagene). Names were converted to human gene symbols, whatever the organism studied; row order is not kept.

Column: v1.xml-Table_2-Unnamed_1
Genes (8): NTM, CIMIP5, PPFIBP2, PPP2R2B, MPP4, RMDN2, GGACT, DLGAP2
